Paper: PMC8533862
Source: Rummagene, which extracts columns of genes from supplementary tables. Genes are given as human symbols even where the study used another organism, and not in the table's order.

Column: cells-10-02600.nxml--Name
Caption: titration of 5’ppp-dsRNA (Supplementary Figure S6). For non-IFN cytokines (standard and alternative names, see **Table 4**)  Cytokine/chemokine nomenclature. As for many cytokines and chemokines commonly used names still exist besides their current systematic nomenclature, we decided to give the common name in the text and provide a table with alternative and systematic namesCCL2CCL3CCL4CCL5CCL11CCL13CCL17CCL22CCL26CXCL8CXCL10
Genes (11): CCL5 GAPDH IFIT1 IFNB1 IRF1 IRF2 IRF3 IRF5 IRF7 IRF9 MX1

Column: cells-10-02600.nxml--Systematic_Name
Genes (11): CCL11 CCL13 CCL17 CCL2 CCL22 CCL26 CCL3 CCL4 CCL5 CXCL10 CXCL8
